Paper: PMC7707962
Source: Rummagene, which extracts columns of genes from supplementary tables. Genes are given as human symbols even where the study used another organism, and not in the table's order.

Column: JPATH2020-9238696.nxml--Host_receptor
Genes (4): ACE2, ANPEP, CEACAM1, DPP4
